Source: Rummagene, which extracts columns of genes from supplementary tables. Genes are given as human symbols even where the study used another organism, and not in the table's order.

Genes (17): BCL6, TNFRSF8, TIA1, SPN, CD7, CD5, CD27, FCER2, SDC1, CD8A, CD4, CD2, CR2, BCL2, MME, FUT4, CD68
Column: 428_2007_Article_384.nxml--Antibody
Caption: incubated with the respective primary antibodies. All primary antibodies employed are listed in Table **1**  Antibodies used in this studyALK1BCL2BCL6CD2CD3CD4CD5CD7CD8CD10CD15CD20CD21CD23CD27CD30CD43CD68CD79aCD138Cyclin D1EBV-LMPα-heavychainγ-heavy chainδ-heavy chainμ-heavy chainKi-67κ-light chainλ-light chainMUM1/IRF4Pax-5TIA-1

Paper: PMC1888718
